Paper: PMC7954427
Source: Rummagene, which extracts columns of genes from supplementary tables. Genes are given as human symbols even where the study used another organism, and not in the table's order.

Column: KGMI_13_1880220.nxml--Unnamed_0
Caption: SREBP, ABCG5, ABCG8, ABCA1, ACAT1, LCAT, LDLR, LXR and SR-B1 expressions are listed in **Table 1**  Primers used in RT-PCR analysisLPCAT3FASNFDPSHMGCRHMGCSSREBPABCG5ABCG8ABCA1ACAT1LCATLDLRLXRSR-B1β-actin
Genes (11): LDLR, FASN, HMGCS1, ACAT1, LCAT, LPCAT3, FDPS, ABCG8, ABCA1, ABCG5, HMGCR
